Paper: PMC2416360
Source: Rummagene, which extracts columns of genes from supplementary tables. Genes are given as human symbols even where the study used another organism, and not in the table's order.

Column: 1471-2407-8-149.nxml--Unnamed_0; 1471-2407-8-149.nxml--Factor
Caption: patients. Our data demonstrated some significant associations. Thus, score values for MMP-1, -7 and -1**3**  Relationship between the expression of AR, MMPs and TIMPs by each cellular type in breast cancerMMP-1TC (-) vs. (+)FC (-) vs. (+)MIC (-) vs. (+)MMP-2MMP-7MMP-9MMP-11MMP-13MMP-14TIMP-1TIMP-2TIMP-3
Genes (7): MMP13 MMP14 MMP2 MMP7 MMP9 TIMP1 TIMP3
